Paper: PMC11796541
Gene lists read by software from the paper's tables and supplementary files (Rummagene). Names were converted to human gene symbols, whatever the organism studied; row order is not kept.

Column: KONI_A_2457793_SM5683.xlsx-Table_S10-Supplementary_table_10_Tumor3_MHCI_epitopes_TCGA-BRCA_RNAseq_netMHCpan4_1
Genes (89): MAP4K2, HERC6, ZC3H4, ENHO, GJA8, ROCK2, PPP1R3D, PHF21B, SPIRE2, SDE2, ATP12A, FAM9B, TUB, NR4A1, TBC1D4, CECR2, GMIP, ATP2B2, KRT4, NEK4, RNF19A, COL6A5, RB1CC1, MCM9, MUC1, SPDYE1, KCND2, DSCAML1, SUSD1, AVPI1, C11orf65, SLC6A2, CHST8, COL11A2, FAM174B, OR5M9, ZNF554, THBS1, VPS54, PSKH2, MUC2, LRRTM3, RAI14, SBNO1, MRPL50, MARCHF9, ADGRL3, IER5L, TRIM42, UBN2, TACR3, PDE4DIP, CLSPN, FCRLB, GPHN, MYCN, ARHGAP21, MET, USP6, CHAT, FAAP100, COL1A1, CYLD, LRP2, ZNF215, MUC21, DAZAP1, NCOR1, TMEM39B, HELZ, VPS26B, RABEP2, TJP2, STXBP5, LTBR, BRWD1, RUNX1T1, IMP4, SSX2IP, MAGEC1, CD109, U2SURP, CHM, GYPB, HSDL1, C1orf198, PARP10, GGA3, LYRM1

Column: KONI_A_2457793_SM5683.xlsx-Table_S10-Unnamed_1
Genes (90): FAAP100, CECR2, MCM9, GGA3, C1orf198, ADGRL3, C11orf65, UBN2, NR4A1, SLC6A2, LRRTM3, SUSD1, MUC2, HSDL1, USP6, TBC1D4, ZNF554, ZNF215, SBNO1, RUNX1T1, PARP10, SPIRE2, CYLD, SSX2IP, STXBP5, MET, CLSPN, ARHGAP21, RB1CC1, PDE4DIP, FAM174B, ATP2B2, RNF19A, BRWD1, MARCHF9, OR5M9, CHAT, MAGEC1, GPHN, TRIM42, GJA8, MYCN, DSCAML1, COL11A2, FCRLB, AVPI1, ZC3H4, KCND2, PHF21B, THBS1, CHST8, MAP4K2, NEK4, SPDYE1, VPS26B, PPP1R3D, TJP2, RAI14, MUC21, TACR3, HERC6, CHM, LRP2, U2SURP, ROCK2, TMEM39B, RABEP2, MUC1, ATP12A, SDE2, ENHO, PSKH2, IER5L, VPS54, GYPB, KRT4, COL6A5, IMP4, LTBR, LYRM1, CD109, COL1A1, GMIP, FAM9B, DAZAP1, HELZ, NCOR1, MRPL50, USP27X, TUB

Column: KONI_A_2457793_SM5682.xlsx-Table_S9-Supplementary_Table_S9_Tumor2_MHCI_epitopes_TCGA-BRCA_RNAseq_netMHCpan4_1
Genes (87): AP4E1, GPR108, ITPR3, MFSD2B, ANKRD30A, U2SURP, LYRM1, CYLC1, C6orf15, NOB1, PAX5, CLDN19, PLA2R1, C2CD2L, ANKUB1, DST, SBNO1, COL6A5, QRICH2, ATP12A, FZD1, AFF2, MCM9, CHM, SAXO5, ABCC6, PLEKHA6, DNMT3L, LPA, IFT140, LONRF1, RABEP2, BRWD1, HLA-DPB1, UTP23, C11orf65, CLEC12A, ZNF429, SPATA21, HELB, TMBIM4, FCRL3, SYT17, MAMDC4, SLC17A2, NR4A1, PRSS3, OPA1, TUB, SLC9A5, SKIDA1, GMIP, REXO1, COL11A2, SLC25A26, ATP7A, NTRK2, CLPSL1, PARP10, FMR1NB, BRD7, HSDL1, COL28A1, ZNF215, CPEB2, ATP23, GFRA4, DDX11, RIPK4, AKAP17A, FSCN2, MAP3K19, RIMS2, NCOR1, CALML6, ZC3H4, MYRFL, ENTPD6, CCDC50, PLBD1, PDE12, ACCS, SSX2IP, INTS2, STK3, ACSBG1, FRMD1

Column: KONI_A_2457793_SM5682.xlsx-Table_S9-Unnamed_1
Genes (88): CALML6, PLA2R1, OR8S1, NTRK2, FZD1, AKAP17A, FRMD1, HELB, MCM9, GFRA4, GMIP, INTS2, MAP3K19, CLPSL1, RABEP2, ATP23, PRSS3, ANKRD30A, ACSBG1, QRICH2, U2SURP, DDX11, IFT140, ANKUB1, GPR108, SYT17, C11orf65, CHM, ZC3H4, BRWD1, ABCC6, CYLC1, PLEKHA6, TMBIM4, LYRM1, ITPR3, SLC9A5, FSCN2, FCRL3, ACCS, MFSD2B, TUB, SAXO5, OPA1, PARP10, ENTPD6, CLEC12A, CLDN19, DST, LONRF1, ATP12A, NOB1, COL28A1, ATP7A, SPATA21, BRD7, C6orf15, HSDL1, NR4A1, SKIDA1, RIPK4, AP4E1, CPEB2, C2CD2L, LPA, STK3, COL6A5, HLA-DPB1, DNMT3L, UTP23, MAMDC4, NCOR1, SBNO1, SLC17A2, COL11A2, AFF2, RIMS2, CCDC50, SSX2IP, FMR1NB, ZNF215, SLC25A26, PLBD1, PAX5, PDE12, ZNF429, REXO1, MYRFL

Column: KONI_A_2457793_SM5681.xlsx-Table_S2-Supplementary_Table_S2_Tumor1_MHCI_epitopes_TCGA-BRCA_RNAseq_netMHCpan4_1
Genes (95): MEGF11, HELZ, TNR, DCHS2, CHM, ZNF407, CAGE1, FOXP2, HTR7, ZC3H4, NYNRIN, LRFN2, CENPI, FAT1, PRG4, STXBP5, CFHR2, COL18A1, SMPD4, HSDL1, DOCK6, LYRM1, ANPEP, NRXN1, MYO7A, SALL3, DNAH7, WDR46, TEX15, PM20D1, RXRG, PAX7, LSS, MYO5C, C11orf65, P2RY12, SAMSN1, TTC3, CNNM1, ATP12A, NFKBIA, EP400, C1orf198, HGD, CLCN7, NR4A1, CNTNAP2, BSN, CELSR3, TENM4, SUSD1, RABEP2, OBSCN, SBNO1, GRAMD1C, FAM120A, TJP2, ABTB1, NDUFA1, COL6A5, CRLF1, FCRLB, SLC4A4, VHL, EFR3A, MED12, KCNH7, CHD1, ZNF106, NUP155, SLC9A5, MCM9, ERAP2, BRD7, BRWD1, TMEM41B, FAM91A1, MLKL, MAST3, ZNF215, GMIP, NCOR1, U2SURP, PDCD1, HNRNPM, OPHN1, PARP10, COL11A2, KIF1B, RALGAPA1, SSX2IP, TUB, ARHGEF33, TM4SF4, USP6

Column: KONI_A_2457793_SM5681.xlsx-Table_S2-Unnamed_1
Genes (97): ZNF407, ANPEP, SUSD1, LRFN2, SLC9A5, CAGE1, BRWD1, DOCK6, TNR, TMEM41B, GMIP, SLC4A4, ABTB1, ZNF106, CNTNAP2, SSX2IP, HSDL1, RALGAPA1, RXRG, PM20D1, CELSR3, MYO7A, KIF1B, WDR46, STXBP5, ARHGEF33, PRG4, COL18A1, TTC3, ZNF215, SAMSN1, HGD, NRXN1, C1orf198, SMPD4, FAT1, MYO5C, NUP155, BSN, COL6A5, MED12, MAST3, OPHN1, FCRLB, RABEP2, CRLF1, TUB, TM4SF4, DNAH7, MEGF11, CFHR2, EP400, HNRNPM, BRD7, SBNO1, C11orf65, USP6, P2RY12, NCOR1, NFKBIA, CNNM1, USP27X, OBSCN, ATP12A, LYRM1, DCHS2, TENM4, TJP2, PARP10, SALL3, VHL, CHD1, LSS, PAX7, CHM, FAM91A1, HTR7, MLKL, ERAP2, CENPI, EFR3A, PDCD1, HELZ, TEX15, GRAMD1C, KCNH7, NDUFA1, FAM120A, CLCN7, U2SURP, ZC3H4, MCM9, PAK6, COL11A2, NR4A1, NYNRIN, FOXP2
